Gene lists read by software from the paper's tables and supplementary files (Rummagene). Names were converted to human gene symbols, whatever the organism studied; row order is not kept.

Genes (11): NFKBIE, IGLL5, TP53, MYD88, KRAS, SF3B1, NOTCH1, KMT2D, EGR2, SAMHD1, POT1
Column: Table_4.docx-0-Gene_mutation
Caption: KMT2D (9.68%), EGR2 (9.68%), KRAS (8.57%), NFKBIE (6.25%), SAMHD1 (8.00%), and SF3B1 (5.00%) ( **Supplementary Table 4**)  Click here for additional data file

Paper: PMC9978106
